Paper: PMC11092316
Source: Rummagene, which extracts columns of genes from supplementary tables. Genes are given as human symbols even where the study used another organism, and not in the table's order.

Column: mmc3.xlsx-Supplementary_table_3-Unnamed_26; mmc3.xlsx-Supplementary_table_4-Unnamed_31
Genes (98): MTOR IKZF1 RRAGC PIM1 BLNK EGR1 HNRNPU NOTCH1 CHD8 STAT3 ZNF717 BIRC3 ZNF608 EBF1 HVCN1 TAGAP BCL7A ZFP36L1 RB1 CXCR5 TNFAIP3 STAT6 CXCR4 NFKB2 BTG2 NFKBIZ B2M NFKBIA MYD88 ETS1 SMARCB1 SYK EEF1A1 CD22 MS4A1 BTG1 TBL1XR1 CDK4 MKI67 IRF4 NOTCH3 MAP2K1 CD83 ITPKB CSF1R IGLL5 BACH2 ACTB EPHA7 MFHAS1 NOTCH2 GCSAM ATP6V1F CSMD3 BIRC6 IKZF2 CD58 DTX1 BCL10 CD70 EP300 MEF2C CSF2RB FBXO11 CDCA7 ATP6V1B2 EGR2 ATM ATP10A FOXO1 POU2AF1 DMXL1 WEE1 KMT2D ZNF493 BCL6 CARD11 CBX2 SARDH CTSS LRRC7 BCL2 GNA13 XBP1 ARID1A KLHL6 SGK1 CCL23 IL4R LRRN3 EVI2A TNFRSF14 CD79B BMP7 XPO1 LYN ITPRID1 PCLO
